Paper: PMC4218705
Source: Rummagene, which extracts columns of genes from supplementary tables. Genes are given as human symbols even where the study used another organism, and not in the table's order.

Column: etm-08-06-1914.pdf-1-Gene; etm-08-06-1914.nxml--Gene
Caption: All the tests were performed in triplicate and the primers used are shown in **Table I**  Oligonucleotides used in quantitative polymerase chain reaction analysisCCL5CCL7CCL8CCL15CCL17CCL22CCL24CCL26CCL28c-MycCTNNBCXCL2CXCL6GAPDHIFN-βIFN-γIL-1βIL-2IL-6IL-7IL-8IL-12IL-15IL-23IP-10JNKMAP3KMAP3K1MIP-3αMIP-3βNF-κBPTENPI3KSTAT3TGF-αTNF-βVEGF
Genes (24): CCL5, STAT3, MAPK8, PTEN, MYC, CXCL10, CCL15, CTNNB1, CCL17, CXCL6, CCL24, VEGFA, CCL7, CXCL2, IL6, CCL28, GAPDH, CCL22, IL7, MAP3K1, CCL8, IL2, CCL26, IL15
